Source: Rummagene, which extracts columns of genes from supplementary tables. Genes are given as human symbols even where the study used another organism, and not in the table's order.

Genes (10): F7, F11, F2, F12, F9, ATP5PF, F10, F8, F3, F5
Column: biomimetics-10-00014.nxml-Table_A5-No; biomimetics-10-00014.nxml-Table_A6-No

Genes (7): F10, F12, F11, F5, F8, F3, F7
Column: biomimetics-10-00014.nxml-Table_2-Type

Paper: PMC11762343
